Paper: PMC8764073
Source: Rummagene, which extracts columns of genes from supplementary tables. Genes are given as human symbols even where the study used another organism, and not in the table's order.

Column: 41467_2021_27923_MOESM5_ESM.xlsx-S5_Upstream_R_Z-KO_vs_WT_1M-Upstream_Regulator
Caption: clustered together and separated from control littermates in both female and male mice (Fig. **2**)  Dataset 2
Genes (97): ACOX1, AGT, AIRE, ANXA1, AR, ARHGDIG, CCN5, CD38, CD40LG, CGA, CLOCK, CSF2, CTNNB1, E2F6, EHMT1, EIF2AK3, EIF4G2, ELL2, ERBB4, ERN1, FGF1, FGF2, FOXA1, FOXO1, GDF2, GLI1, GNRH1, GSR, HDAC2, HDAC3, HDAC5, HNF1B, HOXA10, HSD17B4, ID2, ID3, IFNAR1, IFNE, IGF1R, IKBKG, IKZF1, IL1A, IL1B, IL2, IL22, IL6, INHBA, ITGA5, LEP, LGR4, LGR5, MAP2K5, MAT1A, MED1, MED13, MMP1, MTPN, MYC, MYRF, NCOA2, NCSTN, NFYA, NHERF1, NR1I2, NTF3, OSM, PDX1, PPARA, PPARD, PPARG, PPARGC1A, PRDM1, PRKACA, PTHLH, RSPO1, SCAP, SMARCB1, SOX2, SREBF1, SREBF2, STAT5A, STAT5B, TBX2, TCF7L2, THBS4, TNF, TNFSF11, TP63, TREX1, TSC1, TXNRD1, WNT1, XBP1, YY1, ZBTB20, ZNF106, ZNF281

Column: 41467_2021_27923_MOESM5_ESM.xlsx-S6_Upstream_R_Z-KO_vs_WT_3M-Upstream_Regulator
Caption: clustered together and separated from control littermates in both female and male mice (Fig. **2**)  Dataset 2
Genes (172): ACACB, ACOX1, ACSS2, AGT, AHR, AKT1, APEX1, APP, ATF6, ATP7B, B2M, BMP7, BRCA1, BRD2, CCN5, CCNC, CD36, CD38, CD40LG, CDH11, CDK19, CEBPB, CEBPD, CHD4, CLOCK, CLPP, CREB1, CREB3L3, CREBBP, CREM, CSF1, CTNNB1, CYB5R4, CYP51A1, DBI, DNMT3A, EGFR, EIF4EBP1, EIF4EBP2, ELF4, ELOVL5, EPO, ERBB2, ESR1, ESRRA, EZR, FABP1, FBXW7, FGF2, FGF21, FGFR2, FOXA3, FOXO1, GATA6, GCG, GDF9, GSR, HDAC7, HIF1A, HNF4A, HOXA10, HOXA5, HOXA9, HSPA5, IFNA2, IFNG, IFT88, IGF1, IKBKB, IKBKG, IL10, IL13, IL5, INSIG1, INSR, IRF1, IRF2, IRF3, IRF7, ITK, JUN, KIF3A, LDLR, LEP, LGR4, LGR5, LIPE, LMNB1, MAF, MAP2K1, MAP2K5, MAP3K14, MAPK7, MAT1A, MED1, MED13, MEF2D, MFSD2A, MRTFB, MTDH, MTOR, MYC, NCOA1, NFE2L1, NFE2L2, NFKB1, NPPB, NR1H2, NR1H3, NR5A1, NR5A2, PAX7, PDLIM2, PEBP1, PEX5L, PIK3CG, PLIN5, PNPT1, POR, PPARA, PPARD, PPARG, PPARGC1A, PPARGC1B, PRKAA1, PRKAA2, PROM1, PTEN, PTGER4, PTGFR, PTP4A1, QKI, REL, RICTOR, RPTOR, SAFB, SCAP, SH3TC2, SIRT1, SIRT2, SIRT6, SLC13A1, SMAD3, SOX10, SOX4, SOX9, SP1, SREBF1, SREBF2, STAT6, STING1, TAB1, TCF3, TCF4, TCF7L2, TF, TFAP4, TFEB, TGFA, TLR4, TNF, TNFRSF8, TNFSF11, TRH, TRIM24, TSC1, TXNRD1, UCP1, VEGFA, WT1, ZC3H12C, ZMPSTE24

Column: 41467_2021_27923_MOESM5_ESM.xlsx-S7_Upstream_R_Z-KO_vs_WT_7M-Upstream_Regulator
Caption: clustered together and separated from control littermates in both female and male mice (Fig. **2**)  Dataset 2
Genes (183): ACKR2, ACOX1, ACSS2, AHR, AKT1, ASXL1, ATF4, ATP7B, BDNF, BRD7, C9orf72, CAV1, CCN5, CD38, CDH1, CDK19, CDX2, CHUK, CLPP, CREB3L3, CREBBP, CSF2, CSHL1, CSNK2A1, CTNNB1, CTSG, CXCL12, CYP51A1, DBI, DGCR8, EIF2AK4, EIF4E, ELK1, ELOVL5, EPAS1, ERBB2, ERBB3, ERN1, ESR1, ESR2, EZR, F2R, FBXO32, FFAR3, FGF19, FGFR2, FOXO4, FUT8, GCG, GDF2, GH1, GLI3, GRHL2, GSR, HBEGF, HDAC1, HDAC6, HLX, HMGA1, HMGB1, HNF1A, HNF1B, HOXA10, HOXC6, HOXD10, HSF1, IFNG, IFT88, IGF2, IGFBP2, IKBKB, IKBKG, IL10, IL1A, IL1B, IL3, IL6, IL6ST, INS, INSIG1, INSIG2, INSR, IPMK, IRF3, IRF8, KDM1A, KDM5A, KIF3A, KLF3, KLF4, LARP1, LDB1, LEP, LEPR, LGR4, LGR5, LIF, LIPE, LMO2, LTBR, MAP2K5, MAP4K4, MAPK1, MAPK7, MAPK9, MED1, MEOX2, MFSD2A, MITF, MLXIPL, MTTP, MYC, MYCN, NCOA1, NCOA2, NFE2L2, NFKBIA, NOD2, NOS2, NOTCH3, NR0B2, NR1H2, NR1H3, NR1I2, NR1I3, OGT, OSM, PDGFB, PEX5L, PML, POR, PPARA, PPARD, PPARG, PPARGC1A, PPARGC1B, PRDM1, PRKAA2, PRKCD, PRNP, PROM1, PSEN1, PSEN2, PTEN, RAF1, RELA, RET, RETNLB, RHO, RICTOR, RSPO1, SCAP, SCP2, SETD2, SFRP1, SH3TC2, SIRT1, SKIL, SLC13A1, SOX4, SPRY1, SREBF1, SREBF2, STAT1, STAT5B, SYVN1, TCF12, TCF7L2, TFAP2A, TFAP2C, TFAP4, TNF, TP53, TSC1, TSHZ3, TXNIP, TXNRD1, UCP1, VDR, VHL, WNT3A, ZBTB20, ZEB2

Column: 41467_2021_27923_MOESM5_ESM.xlsx-S8_Upstream_R_Z-KO_vs_WT_common-Upstream_Regulator
Caption: clustered together and separated from control littermates in both female and male mice (Fig. **2**)  Dataset 2
Genes (17): CTNNB1, GSR, HOXA10, LGR4, LGR5, MAP2K5, MED1, MYC, PPARA, PPARD, PPARG, SCAP, SREBF1, SREBF2, TCF7L2, TSC1, TXNRD1

Column: 41467_2021_27923_MOESM5_ESM.xlsx-S12_Upstream_R_Z-KOvsWT_PHx_7d-Upstream_Regulator
Caption: clustered together and separated from control littermates in both female and male mice (Fig. **2**)  Dataset 2
Genes (162): ABCB6, ACOX1, AGT, AHR, AIRE, APC, ASXL1, ASXL2, ATF3, ATP7B, BCL3, BMAL1, BRD4, BTK, CBX5, CD247, CD38, CD44, CEBPA, CHUK, CLPP, CNTF, COLQ, CREB1, CSF2, CTNNB1, CXCR4, CYB5R4, CYP1A1, CYP1A2, CYP1B1, DICER1, EBF1, EDN1, EGF, EHHADH, EHMT1, ERBB3, ERBB4, ESR2, ESRRA, FASN, FGF1, FGFR2, FOXO3, FOXO4, GATA1, GATA2, GDF2, GHRL, GMNN, GNRH1, GSR, HBEGF, HGF, HIF1A, HIPK2, HMGA1, HNF1A, HRAS, HSD17B4, ID2, IDH1, IFT88, IGF1, IKBKB, IKBKG, IL10RA, IL1A, IL1B, IL1RN, IL2, IL3, IL4, IL5, IL6, INSR, IRS1, JAK1, JAK3, KDM1A, KDM8, KIF3A, KLF11, KLF6, KRAS, LDB1, LEP, LGR4, LGR5, LIPE, LMO2, LTBR, MAP2K5, MAPK7, MAPK8, MAT1A, MED1, MFSD2A, MSC, MYOD1, MYRF, NCOA3, NFKBIA, NFYA, NOS3, NOTCH1, NOTCH3, NR1H2, NR1H3, NR1I2, NR1I3, OGA, PDLIM2, PIK3CA, PIM1, PNPLA2, PPARA, PPARD, PPARGC1A, PRKAA1, PRKAA2, PRL, PTEN, PTGER2, RABL6, RAF1, S100A8, S100A9, SH3TC2, SKP2, SMAD4, SMAD7, SMARCA4, SOX1, SP1, SREBF1, SREBF2, STAT3, STAT4, STAT5B, STAT6, TCF12, TCF3, TCF7L2, TEAD1, TEAD4, TGFB1, TGFB2, TGFBR1, TGFBR2, TP53, TP73, TSC1, TSC2, TSHZ3, TXNIP, TXNRD1, UBE2I, UCP1, VHL, WNT3A

Column: 41467_2021_27923_MOESM5_ESM.xlsx-S13_Upstream_R_Z-KOvsWT_PHx_21d-Upstream_Regulator
Caption: clustered together and separated from control littermates in both female and male mice (Fig. **2**)  Dataset 2
Genes (40): ACOX1, AGT, APC, ATF3, CD38, CEBPA, CREB1, CSF2, CTNNB1, EHMT1, FGF1, FOXO3, GSR, HGF, HIF1A, ID2, IKBKB, IKBKG, IL1A, IL1B, IL33, IL4, IL5, LGR4, LGR5, NCOA3, PARP1, PRL, PTGER2, RABL6, RARB, S100A8, SMARCA4, SP1, STAT3, STAT5B, TGFB2, TP53, TSC1, WNT3A

Column: 41467_2021_27923_MOESM5_ESM.xlsx-S14_Upstream_R_Z-KOvsWT_CD_4d-Upstream_Regulator
Caption: clustered together and separated from control littermates in both female and male mice (Fig. **2**)  Dataset 2
Genes (831): ABCA1, ABCA4, ABCB4, ABL1, ACE, ACKR2, ACKR3, ACOX1, ACSS2, ACVR1, ACVR1C, ACVRL1, ADAM12, ADAMTS18, ADCY5, ADIPOQ, ADM2, AGT, AHR, AIF1, AKR1B1, AKT1, AKT2, ALDH1A2, AMH, ANGPT2, ANGPTL3, ANGPTL8, ANLN, ANXA2, APC, APOA4, APOE, APP, AQP1, AR, AREG, ARHGAP21, ARHGDIG, ARID1A, ARRB1, ATF2, ATF3, ATF6, ATF7, ATG7, ATM, ATP2A2, ATP7B, AXIN1, BAG1, BAK1, BARX2, BAX, BCAP31, BCL2L1, BCL3, BDNF, BEX2, BIRC5, BMI1, BMP2, BMP4, BMP6, BMP7, BRCA1, BRCA2, BRD4, BRD7, BTG2, BTNL2, C2CD5, C5, CAB39L, CAMKK2, CAPNS1, CARM1, CASR, CAV1, CBX3, CBX5, CCAR1, CCDC80, CCL2, CCL5, CCN1, CCN2, CCN5, CCNC, CCND1, CCNE1, CCR1, CCR2, CD24, CD28, CD40, CD40LG, CD44, CD5, CDC42, CDH1, CDK1, CDK19, CDK2, CDKN1A, CDKN2A, CEBPA, CEBPB, CEBPD, CERS2, CFTR, CGAS, CHD4, CHEK2, CHRNA3, CHUK, CIP2A, CLEC12A, CLOCK, CLPP, COL18A1, COP1, COPS5, CR1L, CREB1, CREB3L3, CREBBP, CREM, CRKL, CSF1, CSF2, CSHL1, CSNK2A1, CTBP1, CTNNB1, CTSG, CUL1, CUL4B, CX3CL1, CXCL12, CXCL8, CXCR4, CXXC4, CYBB, CYP3A4, CYP51A1, DAB2IP, DACH1, DDB2, DDR2, DDX5, DEPTOR, DGAT2, DIABLO, DICER1, DLK1, DLL4, DNAJA3, DNASE2, DOCK8, DSCAM, DSCAML1, DYRK1A, E2F1, E2F2, E2F3, E2F6, E2F8, EBF1, EBI3, ECSIT, EDN1, EDNRA, EFEMP1, EFNA1, EFNA2, EFNA3, EFNA4, EFNA5, EGF, EGFR, EGR1, EGR2, EHHADH, EHMT1, EIF2AK2, EIF2AK3, EIF2S1, EIF3E, EIF4E, EIF4G1, EIF5A, ELAVL1, ELK1, ELOVL5, EMD, EP300, EP400, EPCAM, EPO, ERBB2, ERBB3, ERG, ESR1, ESRRA, ESRRG, ETS1, ETV1, ETV4, EWSR1, F10, F2, F2R, F3, F7, FADD, FANCD2, FAS, FASLG, FASN, FBN1, FBXL5, FBXO32, FDFT1, FFAR3, FGF18, FGF19, FGF2, FGF21, FGF7, FGF8, FGFR3, FGFR4, FMN2, FN1, FOS, FOXA1, FOXA3, FOXC2, FOXF2, FOXG1, FOXM1, FOXO3, FOXP3, FRS2, FUS, FZD8, FZD9, FZR1, GAB2, GADD45GIP1, GAS2L3, GAST, GATA6, GCK, GDF11, GDF2, GFI1, GH1, GIP, GLI1, GLI2, GLIS2, GMNN, GNA11, GNA12, GNAQ, GNL2, GPER1, GPS2, GPX1, GRB10, GSR, H1-6, HCAR2, HDAC1, HDAC5, HDAC6, HELLS, HEXIM1, HGF, HIF1A, HIF3A, HINT1, HMGA1, HMGN1, HMOX1, HNF1A, HNF1B, HNF4A, HNF4G, HNRNPAB, HNRNPK, HNRNPR, HOXA13, HOXA4, HOXA5, HOXB13, HOXB4, HOXC6, HRAS, HRG, HSD17B4, HSF1, HSPA9, HTATIP2, HTT, ID1, ID2, ID4, IDH1, IFI16, IFIH1, IFNA2, IFNA4, IFNAR1, IFNAR2, IFNB1, IFNE, IFNG, IFNK, IFNL1, IFNL2, IFNL3, IFNL4, IGF1, IGF2, IGFBP2, IGFBP5, IGFBP7, IKBKB, IKBKG, IKZF1, IKZF3, IL10RA, IL11, IL13, IL15, IL17A, IL1A, IL1B, IL1RN, IL2, IL21, IL27, IL3, IL33, IL5, IL6, IL6R, IL7, ILK, ING1, INHBA, INS, INSIG1, INSIG2, INSR, IPMK, IQGAP2, IREB2, IRF1, IRF3, IRF5, IRF7, IRF8, IRF9, IRS1, IRS2, ITCH, ITGA6, ITGAV, ITGB3, ITGB4, ITPR2, JAG1, JAK1, JAK2, JUN, JUNB, JUP, KAT2A, KDM1A, KDM3A, KDM4B, KDM4C, KDM5A, KDM5B, KDM6B, KDM8, KIF3A, KITLG, KL, KLB, KLF15, KLF4, KLF5, KLF6, KRAS, KSR1, LAMC1, LAMTOR1, LATS1, LCK, LDHB, LEF1, LEP, LGALS3, LGR4, LGR5, LILRB1, LIN28A, LIN9, LLGL2, LMNA, LMNB1, LNX2, LONP1, LOX, LPIN1, LRAT, LRP1, MAFG, MAP2K1, MAP2K2, MAP2K4, MAP2K5, MAP2K7, MAP3K1, MAP3K5, MAP4K4, MAPK1, MAPK7, MAPK8, MAPK9, MAPKAP1, MAPT, MAVS, MBD2, MBTPS1, MDM4, MECOM, MED1, MED13, MED15, MED16, MELK, MEMO1, MEOX2, MET, MEX3A, MFSD2A, MGAT3, MIF, MITF, MKNK1, MMP1, MMP9, MRTFA, MRTFB, MST1, MTM1, MTPN, MUC1, MXI1, MYB, MYBL2, MYC, MYCN, MYD88, MYOC, MYOD1, NANOG, NCOA2, NCOA3, NCOA4, NCSTN, NELFB, NFAT5, NFATC2, NFKB1, NFKBIA, NFYA, NGF, NGLY1, NKX2-3, NLRX1, NME1, NODAL, NOS2, NOTCH1, NOTCH3, NOX1, NPC1, NPC2, NPPB, NR1D1, NR1H4, NR1I2, NR1I3, NR2E1, NR2F1, NR2F2, NR3C1, NR4A1, NR4A3, NRAS, NREP, NRF1, NRG1, NRP2, NSD2, NSUN6, NTRK1, NTRK2, NUCLEOLIN, NUP62, OMA1, ONECUT2, OSM, PA2G4, PAF1, PAK2, PARP1, PARP9, PARPBP, PAX3, PAX7, PCK1, PCYT1A, PCYT2, PDGFB, PDGFC, PDX1, PDZK1, PECAM1, PELP1, PEMT, PER1, PER2, PEX5L, PIK3CA, PIK3CG, PIK3R2, PIM1, PITX2, PKD1, PKM, PKNOX1, PKNOX2, PLA2R1, PLAG1, PLAU, PLAUR, PLIN1, PLIN5, PLK1, PLK2, PLK4, PML, PNPLA2, PNPLA8, PNPT1, POR, POSTN, POU2F1, POU5F1, PPARD, PPARG, PPARGC1A, PPARGC1B, PPM1A, PPM1B, PPP1CA, PPP2CA, PPP3CA, PPP5C, PRAME, PRDM1, PRDM16, PRKAA1, PRKAA2, PRKCA, PRKCB, PRKCD, PRKCE, PRKCZ, PRKDC, PRKN, PRL, PRMT1, PRMT5, PROK2, PROM1, PROX1, PSEN1, PSEN2, PSMB11, PTEN, PTGER2, PTGER4, PTGES, PTGS2, PTH, PTH1R, PTK2, PTPN3, PTPRJ, PTTG1, PTX3, RABL6, RAF1, RAP1GAP, RARA, RARB, RASSF10, RASSF6, RB1, RBL1, RBL2, RC3H1, REL, RELA, RET, RETNLB, RHOA, RICTOR, RIGI, RIPK1, RIPK2, RLIM, RNASEH2B, RND3, RNF111, ROCK1, ROR1, RORA, RORC, RPL22, RPSA, RRP1B, RTN4, RUNX2, RUNX3, RXRA, S100A8, S100A9, S1PR2, SAA1, SAFB, SAMSN1, SASH1, SAV1, SCAP, SCD, SCP2, SCX, SDC2, SDCBP, SEL1L, SEMA7A, SERPINF1, SETD2, SFN, SFTPA1, SGK1, SGPL1, SH3TC2, SIN3A, SIRT1, SKP2, SLC29A1, SLC5A5, SMAD1, SMAD2, SMAD3, SMAD4, SMAD7, SMARCA1, SMARCA4, SMARCB1, SMARCD1, SMARCD3, SMOC2, SMURF2, SMYD1, SNAI1, SNCA, SOCS1, SOD1, SOX1, SOX3, SOX4, SP1, SP110, SPARC, SPDEF, SPHK1, SPI1, SPP1, SPRY2, SPTLC2, SPZ1, SQSTM1, SRC, SREBF1, SREBF2, SRF, SRSF2, SRSF3, SSTR2, STAT1, STAT2, STAT4, STAT5B, STAT6, STIM1, STING1, STK11, STK3, SYK, SYVN1, TAB1, TAF4, TAF4B, TBX2, TBXT, TCF7, TCF7L2, TEAD1, TEAD2, TEAD3, TEAD4, TERF2IP, TET2, TFAM, TFAP2C, TFDP1, TFF2, TFPI2, TFRC, TGFA, TGFB1, TGFB1I1, TGFB2, TGFB3, TGFBR1, TGM2, THRA, THRB, TICAM1, TIMP3, TLR3, TLR4, TLR7, TLR9, TMPO, TNF, TNFAIP2, TNFSF11, TNFSF13, TNFSF13B, TNK1, TNRC6A, TOB1, TOPBP1, TP53, TP53INP1, TP63, TRAF2, TRAF3IP2, TRAP1, TREM1, TREX1, TRIB3, TRIM24, TRIM37, TRPC1, TRPS1, TRPV4, TRRAP, TSC2, TWIST1, TWIST2, TXNIP, TXNRD1, UBA1, UBE2I, UBR5, UCHL1, UCP1, UGCG, USP18, USP28, UXT, VCAN, VDR, VEGFA, VEGFB, VGLL3, VHL, VTN, WNT1, WNT10B, WNT3A, WNT5A, WT1, WWC1, WWOX, WWTR1, XBP1, XDH, XIAP, YAP1, YBX1, YBX3, YOD1, ZBED2, ZBED6, ZBTB16, ZBTB17, ZBTB20, ZBTB33, ZBTB7B, ZC3H12C, ZC3H14, ZFP36, ZMIZ2, ZMPSTE24, ZNF106, ZNF217

Column: 41467_2021_27923_MOESM5_ESM.xlsx-S15_Upstream_R_Z-KOvsWT_CD_50d-Upstream_Regulator
Caption: clustered together and separated from control littermates in both female and male mice (Fig. **2**)  Dataset 2
Genes (401): ABCB4, ACKR2, ACOX1, ACSS2, ADAMTS18, ADCYAP1, AGTR1, AHR, ALDH1A2, ALDH2, ANGPTL4, APC, APP, ARHGAP21, ARHGDIA, ARID1A, ATF6, ATP7B, ATXN3, B2M, BAK1, BCAP31, BCL6, BEX2, BMP10, BMP6, BMP7, BMPR2, BNIP3L, BRD2, BRD4, BSG, BTNL2, BTRC, CALCA, CALR, CAPN3, CARD14, CASR, CCL5, CCN2, CCR1, CCR2, CD28, CD44, CDK5, CDK9, CDKN1A, CEBPA, CEBPB, CEBPE, CETP, CFTR, CGAS, CHGA, CHUK, CIITA, CIP2A, CLEC10A, CLEC12A, CLPP, CNR1, COL9A1, COPS5, CPXM1, CR1L, CREB1, CREB3, CREB3L2, CREB3L3, CREBBP, CREBZF, CRY2, CSF3, CST5, CTNNB1, CXCL12, CYB5R4, CYBB, DCN, DDIT3, DDR1, DNASE2, DOCK8, DSP, EBF1, EDN1, EDNRA, EFNA2, EGFR, EHHADH, EIF2AK3, EIF4E, ELAVL1, ELL2, ELN, EPAS1, EPHX2, ERBB3, ERG, ERN1, ESR1, ESRRA, ESRRG, ETV4, ETV5, EZH2, FAS, FASN, FBN1, FBXO32, FBXW7, FGF1, FGF19, FGF2, FGF4, FLT1, FOXA3, FOXF2, FOXM1, FST, FZD9, GAST, GATA6, GCK, GDF2, GLIS2, GPI, GSK3B, HCAR1, HDAC1, HDAC3, HDAC5, HGF, HIF1A, HMGCR, HNF1A, HNF1B, HNF4A, HOXA10, HOXA4, HOXA7, HOXD10, HRG, HSD11B2, HSP90B1, HSPA5, HTT, ID1, ID3, IFIH1, IFITM1, IFNA2, IFNAR1, IFNAR2, IFNB1, IFNG, IFNL4, IFT57, IGF2BP1, IGFBP2, IKBKE, IL17A, IL1R1, IL21, IL6, INHA, INS, INSR, IPMK, IRF1, IRF2, IRF3, IRF5, IRF7, ITGA6, ITGAV, ITGB1, ITGB3, JAG1, JUND, KDM1A, KDM3A, KLF15, KLF3, KLF4, KRAS, L2HGDH, LATS1, LCN2, LEF1, LGR4, LGR5, LHX1, LLGL2, LONP1, LRPAP1, MACROH2A1, MAD2L1, MAP2K1, MAP2K3, MAP3K3, MAP4K4, MAPK1, MAPK7, MAPKAP1, MAPT, MAVS, MET, MFN2, MITF, MKNK1, MMP9, MRTFA, MRTFB, MSR1, MTOR, MTPN, MTTP, MUC1, MUC4, MYB, MYBL2, MYC, MYCN, MYOD1, NAMPT, NCOR1, NEUROG1, NFASC, NFAT5, NFE2L2, NFKBIA, NFYA, NGLY1, NKX2-5, NOTCH2, NOTCH3, NQO1, NR1H2, NR1I3, NR2F1, NR3C1, NR4A1, NR4A3, NRF1, NRG1, NRIP1, NSUN6, NTRK2, OGA, OSCAR, OSM, OSMR, PARP9, PCK1, PDGFC, PDLIM2, PEMT, PHF12, PIK3CG, PIK3R1, PKD1, PKM, PLA2G2D, PLA2R1, PLIN5, PML, PNPLA2, PNPT1, POR, PPARA, PPARD, PPARG, PPARGC1A, PPIF, PRDM1, PRDM16, PRKAA2, PRL, PSMB11, PTAFR, PTGES3, PTPN3, RAB1B, RAPGEF3, RASSF1, RB1, RBP1, RC3H1, REL, RGCC, RGS2, RHOA, RIGI, RNF31, ROCK1, ROR1, RORA, RORC, RPSA, RUNX3, RXRA, SAFB, SAMSN1, SASH1, SATB2, SAV1, SCAP, SEL1L, SELENOS, SEMA7A, SERPINB5, SERPINF1, SETD2, SGPP2, SH3KBP1, SHARPIN, SIN3A, SIRT1, SKI, SLC13A1, SLC5A5, SLC7A2, SMAD3, SMAD4, SMAD7, SMARCA4, SMARCB1, SMARCD3, SOCS1, SOD2, SOX11, SOX4, SPDEF, SPP1, SPZ1, SREBF1, SREBF2, SRF, SRSF2, STAT1, STAT2, STAT3, STAT4, STAT6, STING1, STK11, STK3, STK4, TAF4, TBXT, TCF3, TCF4, TCF7L2, TET3, TFRC, TGFB1, TGFB2, TGFB3, TGFBR1, TGFBR3, TGM2, TNFAIP6, TNFRSF13B, TP53, TP73, TRAP1, TREX1, TRIM24, TRIM59, TRPM2, TRPS1, TRPV4, TSC1, TWIST1, TXN, TXNIP, UBD, UBE2I, UCP1, VASP, VCAN, VCP, VEGFD, VGLL3, VTN, WNT1, WNT3A, WNT5A, WNT7A, WWOX, XBP1, YAP1, YOD1, YWHAZ, ZBTB20, ZEB1, ZEB2, ZNF395, ZNRF3

Column: 41467_2021_27923_MOESM5_ESM.xlsx-S16_Upstream_KO_Damage_common-Upstream_Regulator
Caption: clustered together and separated from control littermates in both female and male mice (Fig. **2**)  Dataset 2
Genes (8): ACOX1, APC, CEBPA, CTNNB1, HGF, LGR4, LGR5, WNT3A
